Gene lists read by software from the paper's tables and supplementary files (Rummagene). Names were converted to human gene symbols, whatever the organism studied; row order is not kept.

Genes (565): A1BG, ABCD1, ACO1, ACTA2, ACTR1A, ADAMTS12, ADAMTS15, ADAMTS8, ADAMTSL2, ADCY2, ADD2, ADGRB1, ADGRL3, ADGRL4, ADM, ADPRS, ADRA1D, AEBP1, AGO1, AGPAT3, AHSP, AIF1, AKNA, AKR1C3, AKT3, AMIGO2, AMOTL1, ANKRD1, ANKRD52, ANTXR2, AP1M1, APCDD1, APCDD1L, APH1A, APLN, APLNR, APOL2, ARAP3, ARC, ARHGDIA, ARPC5L, ASB13, ASXL1, ATCAY, ATP1B2, B3GALT5, B3GALT6, B3GAT1, B3GNT7, BAP1, BBLN, BCAS3, BCHE, BCL6B, BCL7C, BET1L, BEX1, BGN, BHLHE40, BHLHE41, BLACAT1, BRINP1, C1QL2, C1QTNF6, C1orf226, C2CD4B, CA14, CABIN1, CABLES1, CALB1, CAMK2D, CAMK2N1, CAMK2N2, CARD11, CBR3, CCDC85B, CCM2, CCN2, CCND2, CCNJL, CD248, CDC42BPA, CDC42EP1, CDC42EP2, CDH10, CDH2, CDR2L, CEBPD, CENPB, CER1, CHCHD2, CHGA, CHST2, CHST7, CLIP2, CMTM3, CNFN, CNN1, CNTFR, COL1A2, COL23A1, COL2A1, COL5A1, COL5A2, COL8A1, COL9A2, COLGALT2, CORO2B, CPNE2, CPQ, CPXM1, CRABP1, CRTC3, CRYBA4, CRYBB1, CSF1, CSNK1D, CSPG4, CST1, CTIF, CTSK, CUX1, CXXC5, CYGB, CYP27A1, CYRIA, DAB2IP, DACT1, DAPK3, DCHS1, DEXI, DISP1, DNAJB5, DPEP1, DRAXIN, DUSP16, DUSP5, DUSP6, DYSF, E2F1, EFNB1, ELK3, ELMO1, EMC10, EMILIN1, EMP3, EMX1, EPHA2, EPHB3, ETNK2, ETV4, ETV5, ETV6, EVA1B, EXOSC4, EXT1, EXTL3, FABP7, FADD, FAM131B, FAM168B, FAM20C, FAM229B, FAM241B, FASN, FAT3, FBLIM1, FBLL1, FBN1, FBXL19, FEM1A, FGF18, FKBP10, FLI1, FOCAD, FOSL1, FOXB1, FRMD4A, FSCN1, FZD2, GABRB3, GALM, GALNT10, GBX2, GDF15, GLT1D1, GLTP, GNA12, GNA14, GNG11, GNG2, GNG4, GPC6, GPR153, GPR161, GPR3, GRB10, GRM4, GSN, GSTO1, GTF2E2, GYPC, H2AJ, HCN4, HDAC7, HGSNAT, HLA-DQB1, HMOX1, HMX2, HRH2, HS3ST4, HSPB8, HTRA1, HTT, IER2, IER3, IER5, IGDCC3, IGFBP2, IGFBP4, IGFBP5, IGFBP7, IKBKB, IL17RD, IMMP1L, INKA1, INPPL1, IP6K1, IQSEC1, IRF2BPL, ISLR, ISLR2, ITGA3, ITGA5, ITPKB, ITPRIP, JAKMIP2, JOSD1, JPH4, JUN, JUND, KAZALD1, KCNF1, KCNMB4, KCTD15, KCTD20, KIF1A, KIFC3, KIRREL1, KLF11, KLHL4, KNDC1, L1TD1, LGALS1, LHFPL6, LIMD2, LIMK1, LPAR6, LRFN3, LRP10, LRP4, LRRC55, LRRN2, LSM10, LTB, MACROH2A1, MAD2L1BP, MAML1, MAML3, MAP1B, MAP3K11, MAP4, MAP7D1, MARVELD1, MAST2, MCHR1, MCRIP1, MDFI, MED12, MED6, MEGF8, MFAP4, MGAT5B, MIEF1, MMP14, MMP17, MMP2, MMP25, MMP9, MOB3B, MRC2, MRPL57, MSN, MSRB2, MVB12B, MXD4, MYF6, MYO1D, MYO9B, N4BP3, NCBP2AS2, NCOR2, NDRG1, NEFL, NEFM, NES, NFKBIE, NGF, NHSL2, NODAL, NPFFR2, NPPB, NPR1, NR6A1, NRP2, NTM, NTS, OAF, OBSCN, ODC1, OLIG1, OPN3, OPRL1, ORAI2, OSCAR, P2RY1, P3H2, P3H4, PACS1, PALD1, PARD6A, PARVA, PCDHGC3, PCNX3, PCP4, PCYT1B, PDE4B, PDGFB, PDGFRB, PEA15, PEAK1, PEX6, PGBD5, PGLS, PGPEP1, PHC2, PHETA1, PHLDA1, PIK3R2, PIK3R3, PIP4K2B, PIR, PKIA, PKNOX2, PLA2G4C, PLAU, PLEKHB2, PLEKHM2, PLEKHO1, PLIN2, PLXND1, PML, PNMA6A, PPP1R14B, PPP1R18, PPP1R1A, PPP1R3F, PPP1R9B, PPP2R5B, PRAG1, PREX1, PRMT2IP, PROS1, PRRX2, PSKH1, PSMC3, PTGFRN, PTN, PTX3, PVALB, PXDC1, PYDC1, R3HCC1, RAB22A, RAB31, RAB32, RAB3C, RABL6, RARA, RARRES2, RBM15B, RBM47, RDH8, REPIN1, REXO1, RGP1, RGS3, RHBDD2, RHOB, RHOH, RIC8A, RIN1, RNF187, RNF212, RNF24, ROR2, RPIA, RPTOR, RRBP1, RSAD1, RTL5, S100A11, S100A13, S100A16, SAMD10, SAMD4B, SAP18, SARDH, SCAF1, SCAND1, SCRN2, SDC3, SDHAF1, SDSL, SELENOP, SEMA3A, SEMA5B, SEMA6C, SEMA7A, SERPINE1, SERTAD1, SESN2, SF3B4, SFN, SFXN5, SGK1, SH2D3C, SH3PXD2B, SHANK3, SHISA3, SHROOM3, SIX6, SKA3, SLC12A7, SLC22A23, SLC2A14, SLC35A4, SLC43A2, SLC66A2, SLFN13, SMARCA4, SMIM1, SMIM3, SNN, SNPH, SOCS7, SOX3, SOX8, SOX9, SP5, SPATA20, SPATC1L, SPRED2, SPRY1, SPRY2, SPRY4, SPSB4, SPTSSB, SRGAP2, SRRD, SSC4D, ST3GAL2, ST6GALNAC5, STAT5A, STEAP3, STK40, STMN3, STON2, STRA6, SULF1, SVIL, SYP, SYT11, TAOK2, TBC1D16, TCERG1L, TENM3, TEP1, TESK1, TFE3, TFF3, TFPI2, TGFBI, THY1, TICRR, TLE1, TLL2, TLNRD1, TM4SF1, TMEM151B, TMEM160, TMEM63A, TMT1A, TNFAIP1, TNFRSF10B, TNIK, TOLLIP, TOM1, TOMM34, TOMM40L, TP53, TPBGL, TPGS1, TPST2, TRIB1, TRIB2, TRIB3, TRIM56, TSHZ3, TTC9, TWIST2, UBA7, UBALD2, ULK1, UNC13A, UROD, USP3, USP54, UST, VAMP3, VAMP5, VASH1, VCP, VGF, VIM, VPS28, VSTM2L, VWA5A, VWC2, WBP1L, WDR86, WHAMM, WHRN, WNT5B, WSCD1, ZBTB40, ZCCHC3, ZDHHC14, ZDHHC22, ZHX2, ZNF155, ZNF282, ZNF341, ZNF350, ZNF398, ZNF467, ZNF558, ZNF584, ZNF599, ZNF629, ZNF672, ZNF71, ZNF74, ZNF787, ZYX
Column: 41467_2017_1744_MOESM8_ESM.xlsx-Increased_in_both_CSDE1_KD_hESC-gene_id; 41467_2017_1744_MOESM8_ESM.xlsx-Increased_in_both_CSDE1_KD_hESC-gene_short_name
Caption: transcripts. Besides FABP7 and VIM, transcriptome analysis revealed that the steady-state levels of other 14**5**  Supplementary Data 5

Genes (564): A1BG, ABCD1, ACO1, ACTA2, ACTR1A, ADAMTS12, ADAMTS15, ADAMTS8, ADAMTSL2, ADCY2, ADD2, ADGRB1, ADGRL3, ADGRL4, ADM, ADPRS, ADRA1D, AEBP1, AGO1, AGPAT3, AHSP, AIF1, AKNA, AKR1C3, AKT3, AMIGO2, AMOTL1, ANKRD1, ANKRD52, ANTXR2, AP1M1, APCDD1, APCDD1L, APH1A, APLN, APLNR, APOL2, ARAP3, ARC, ARHGDIA, ARPC5L, ASB13, ASXL1, ATCAY, ATP1B2, B3GALT5, B3GALT6, B3GAT1, B3GNT7, BAP1, BBLN, BCAS3, BCHE, BCL6B, BCL7C, BET1L, BEX1, BGN, BHLHE40, BHLHE41, BLACAT1, BRINP1, C1QL2, C1QTNF6, C1orf226, C2CD4B, CA14, CABIN1, CABLES1, CALB1, CAMK2D, CAMK2N1, CAMK2N2, CARD11, CBR3, CCDC85B, CCM2, CCN2, CCND2, CCNJL, CD248, CDC42BPA, CDC42EP1, CDC42EP2, CDH10, CDH2, CDR2L, CEBPD, CENPB, CER1, CHCHD2, CHGA, CHST2, CHST7, CLIP2, CMTM3, CNFN, CNN1, CNTFR, COL1A2, COL23A1, COL2A1, COL5A1, COL5A2, COL8A1, COL9A2, COLGALT2, CORO2B, CPNE2, CPQ, CPXM1, CRABP1, CRTC3, CRYBA4, CRYBB1, CSF1, CSNK1D, CSPG4, CST1, CTIF, CTSK, CUX1, CXXC5, CYGB, CYP27A1, CYRIA, DAB2IP, DACT1, DAPK3, DCHS1, DEXI, DISP1, DNAJB5, DPEP1, DRAXIN, DUSP16, DUSP5, DUSP6, DYSF, E2F1, EFNB1, ELK3, ELMO1, EMC10, EMILIN1, EMP3, EMX1, EPHA2, EPHB3, ETNK2, ETV4, ETV5, ETV6, EVA1B, EXOSC4, EXT1, EXTL3, FABP7, FADD, FAM131B, FAM168B, FAM20C, FAM229B, FAM241B, FASN, FAT3, FBLIM1, FBLL1, FBN1, FBXL19, FEM1A, FGF18, FKBP10, FLI1, FOCAD, FOSL1, FOXB1, FRMD4A, FSCN1, FZD2, GABRB3, GALM, GALNT10, GBX2, GDF15, GLT1D1, GLTP, GNA12, GNA14, GNG11, GNG2, GNG4, GPC6, GPR153, GPR161, GPR3, GRB10, GRM4, GSN, GSTO1, GTF2E2, GYPC, H2AJ, HCN4, HDAC7, HGSNAT, HLA-DQB1, HMOX1, HMX2, HRH2, HS3ST4, HSPB8, HTRA1, HTT, IER2, IER3, IER5, IGDCC3, IGFBP2, IGFBP4, IGFBP5, IGFBP7, IKBKB, IL17RD, IMMP1L, INKA1, INPPL1, IP6K1, IQSEC1, IRF2BPL, ISLR, ISLR2, ITGA3, ITGA5, ITPKB, ITPRIP, JAKMIP2, JOSD1, JPH4, JUN, JUND, KAZALD1, KCNF1, KCNMB4, KCTD15, KCTD20, KIF1A, KIFC3, KIRREL1, KLF11, KLHL4, KNDC1, L1TD1, LGALS1, LHFPL6, LIMD2, LIMK1, LPAR6, LRFN3, LRP10, LRP4, LRRC55, LRRN2, LSM10, LTB, MACROH2A1, MAD2L1BP, MAML1, MAML3, MAP1B, MAP3K11, MAP4, MAP7D1, MARVELD1, MAST2, MCHR1, MCRIP1, MDFI, MED12, MED6, MEGF8, MFAP4, MGAT5B, MIEF1, MMP14, MMP17, MMP2, MMP25, MMP9, MOB3B, MRC2, MRPL57, MSN, MSRB2, MVB12B, MXD4, MYF6, MYO1D, MYO9B, N4BP3, NCBP2AS2, NCOR2, NDRG1, NEFL, NEFM, NES, NFKBIE, NGF, NHSL2, NODAL, NPFFR2, NPPB, NPR1, NR6A1, NRP2, NTM, NTS, OAF, OBSCN, ODC1, OLIG1, OPN3, OPRL1, ORAI2, OSCAR, P2RY1, P3H2, P3H4, PACS1, PALD1, PARD6A, PARVA, PCDHGC3, PCNX3, PCP4, PCYT1B, PDE4B, PDGFB, PDGFRB, PEA15, PEAK1, PEX6, PGBD5, PGLS, PGPEP1, PHC2, PHETA1, PHLDA1, PIK3R2, PIK3R3, PIP4K2B, PIR, PKIA, PKNOX2, PLA2G4C, PLAU, PLEKHB2, PLEKHM2, PLEKHO1, PLIN2, PLXND1, PML, PNMA6A, PPP1R14B, PPP1R18, PPP1R1A, PPP1R3F, PPP1R9B, PPP2R5B, PREX1, PRMT2IP, PROS1, PRRX2, PSKH1, PSMC3, PTGFRN, PTN, PTX3, PVALB, PXDC1, PYDC1, R3HCC1, RAB22A, RAB31, RAB32, RAB3C, RABL6, RARA, RARRES2, RBM15B, RBM47, RDH8, REPIN1, REXO1, RGP1, RGS3, RHBDD2, RHOB, RHOH, RIC8A, RIN1, RNF187, RNF212, RNF24, ROR2, RPIA, RPTOR, RRBP1, RSAD1, RTL5, S100A11, S100A13, S100A16, SAMD10, SAMD4B, SAP18, SARDH, SCAF1, SCAND1, SCRN2, SDC3, SDHAF1, SDSL, SELENOP, SEMA3A, SEMA5B, SEMA6C, SEMA7A, SERPINE1, SERTAD1, SESN2, SF3B4, SFN, SFXN5, SGK1, SH2D3C, SH3PXD2B, SHANK3, SHISA3, SHROOM3, SIX6, SKA3, SLC12A7, SLC22A23, SLC2A14, SLC35A4, SLC43A2, SLC66A2, SLFN13, SMARCA4, SMIM1, SMIM3, SNN, SNPH, SOCS7, SOX3, SOX8, SOX9, SP5, SPATA20, SPATC1L, SPRED2, SPRY1, SPRY2, SPRY4, SPSB4, SPTSSB, SRGAP2, SRRD, SSC4D, ST3GAL2, ST6GALNAC5, STAT5A, STEAP3, STK40, STMN3, STON2, STRA6, SULF1, SVIL, SYP, SYT11, TAOK2, TBC1D16, TCERG1L, TENM3, TEP1, TESK1, TFE3, TFF3, TFPI2, TGFBI, THY1, TICRR, TLE1, TLL2, TLNRD1, TM4SF1, TMEM151B, TMEM160, TMEM63A, TMT1A, TNFAIP1, TNFRSF10B, TNIK, TOLLIP, TOM1, TOMM34, TOMM40L, TP53, TPBGL, TPGS1, TPST2, TRIB1, TRIB2, TRIB3, TRIM56, TSHZ3, TTC9, TWIST2, UBA7, UBALD2, ULK1, UNC13A, UROD, USP3, USP54, UST, VAMP3, VAMP5, VASH1, VCP, VGF, VIM, VPS28, VSTM2L, VWA5A, VWC2, WBP1L, WDR86, WHAMM, WHRN, WNT5B, WSCD1, ZBTB40, ZCCHC3, ZDHHC14, ZDHHC22, ZHX2, ZNF155, ZNF282, ZNF341, ZNF350, ZNF398, ZNF467, ZNF558, ZNF584, ZNF599, ZNF629, ZNF672, ZNF71, ZNF74, ZNF787, ZYX
Column: 41467_2017_1744_MOESM8_ESM.xlsx-Increased_in_both_CSDE1_KD_hESC-hgnc_symbol
Caption: transcripts. Besides FABP7 and VIM, transcriptome analysis revealed that the steady-state levels of other 14**5**  Supplementary Data 5

Genes (91): ACVR2B, AMOTL1, APCDD1, ASXL1, BMP4, BMP7, BMPR1A, BRINP1, CDC73, CDH2, CER1, CITED2, DAB2IP, DACT1, DAPK3, DCHS1, DDIT4, DDX3X, DRAXIN, ECT2, EFNB1, EFNB2, EPHA2, EPHA4, EPHB3, ETV5, EXT1, FERMT2, FGF2, FGFR2, FGFR3, FGFR4, FOXH1, FRZB, FZD2, FZD5, FZD7, GPC3, GPC4, GRB10, HTRA1, ID1, ID2, IER2, IGFBP2, IGFBP5, INKA1, INSR, LRP4, MAP1B, MDFI, MED12, MEGF8, NEFL, NEFM, NGF, NRP2, PLP1, PLXND1, PTCH1, RARA, RARG, ROR2, RYK, SALL4, SEMA3A, SEMA4A, SEMA4C, SEMA5B, SEMA6A, SEMA6C, SFRP5, SGK1, SNPH, SOX8, SPIN1, SRGAP2, TGFBR1, TLE1, TMED2, TMEM64, TNIK, TPBGL, TRIM71, TRPC6, VGF, VWC2, WNT5B, XPO1, ZHX2, ZNRF3
Column: 41467_2017_1744_MOESM10_ESM.xlsx-H9_KD-Supplementary_Data_7_qPCR_analysis_in_independent_hESC_lines_and_iPSCs_of_potential_CSDE1-regulated_transcripts; 41467_2017_1744_MOESM10_ESM.xlsx-H1_KD-Unnamed_0; 41467_2017_1744_MOESM10_ESM.xlsx-HUES9_KD-Unnamed_0; 41467_2017_1744_MOESM10_ESM.xlsx-HIFI_KD-Unnamed_0; 41467_2017_1744_MOESM10_ESM.xlsx-H9_KO-Unnamed_0; and 1 more
Caption: involved in the neural commitment of hESCs for further validation by qPCR (Supplementary Data **7**)  Supplementary Data 7

Genes (1136): AARS1, AASS, AATF, ABCE1, ABCF1, ACACA, ACAT1, ACAT2, ACIN1, ACLY, ACO2, ACTB, ACTG1, ACTL6A, ACTN4, ACTR2, ACTR3, ADAR, ADNP, ADRM1, ADSL, AEBP1, AGTRAP, AHCTF1, AHCY, AK2, AKAP12, AKAP17A, AKAP8L, AKAP9, ALDH18A1, ALDOA, ALYREF, AMPD2, ANP32A, ANP32B, ANP32E, ANXA1, ANXA5, ANXA6, AP2A1, AP2A2, AP3B1, AP3D1, AP3S1, AP3S2, APEX1, API5, APRT, AQR, ARAP1, ARCN1, ARFGEF1, ARGLU1, ARHGEF2, ARID2, ARL6IP4, ARL6IP5, ARMCX2, ARPC1A, ARPC1B, ARPC2, ARPC3, ASPM, ATAD3A, ATAD3B, ATIC, ATM, ATP2A2, ATP5F1A, ATP5F1B, ATP5F1C, ATP5PD, ATP5PO, ATP6V1B2, ATP6V1H, ATRX, AURKAIP1, BAG2, BANF1, BAZ1B, BCAS2, BCLAF1, BDH2, BICRA, BLMH, BMS1, BOP1, BPTF, BRD7, BRD9, BRIX1, BTF3, BTF3L4, BUB3, BUD13, BUD31, BYSL, C11orf98, C1QBP, C1orf35, CAAP1, CACTIN, CACYBP, CAD, CALR, CAND1, CANX, CAP1, CAPNS1, CAPZA1, CAPZA2, CAPZB, CASC3, CBLL1, CBS, CBX3, CBX5, CCAR2, CCDC12, CCDC124, CCDC43, CCDC86, CCDC9, CCN1, CCNK, CCNL1, CCNL2, CCT2, CCT3, CCT4, CCT5, CCT6A, CCT7, CCT8, CD2AP, CD2BP2, CDC40, CDC5L, CDC73, CDK1, CDK12, CDK13, CEBPZ, CENPV, CFAP20, CFL1, CHCHD3, CHCHD6, CHD2, CHD4, CHD6, CHD7, CHERP, CHORDC1, CHTOP, CIRBP, CIRSR, CKB, CLASRP, CLDN6, CLIC1, CLIC4, CLK2, CLNS1A, CLTC, CNDP2, CNN3, COIL, COPA, COPB1, COPE, COPG1, COPG2, COPS3, COPS9, CORO1A, CORO1B, CORO1C, CPNE1, CPSF1, CPSF2, CPSF3, CPSF4, CPSF6, CPSF7, CPVL, CRNKL1, CSDE1, CSE1L, CSNK2A2, CSTB, CTCF, CTNND1, CTPS2, CTSC, CTSD, CTTN, CWC15, CWC22, CWC25, CWC27, CWF19L2, CXXC1, CYP2S1, DARS1, DBN1, DDB1, DDX1, DDX17, DDX18, DDX20, DDX21, DDX23, DDX24, DDX27, DDX39A, DDX3X, DDX41, DDX46, DDX47, DDX5, DDX50, DDX52, DDX54, DDX56, DEK, DES, DHCR7, DHX15, DHX30, DHX35, DHX40, DHX8, DHX9, DIMT1, DKC1, DLD, DLST, DNAJA1, DNAJA2, DNAJB6, DNMT3B, DNTTIP2, DPM1, DPP3, DPPA4, DPY30, DPYSL2, DSP, DYNC1H1, DYNC1LI1, EBNA1BP2, ECHS1, EDF1, EEF1B2, EEF1D, EEF1G, EEF2, EFTUD2, EHD1, EHD4, EHMT2, EIF1, EIF2AK2, EIF2B4, EIF2S1, EIF2S2, EIF3A, EIF3B, EIF3D, EIF3F, EIF3H, EIF3I, EIF3M, EIF4A1, EIF4A3, EIF4B, EIF4G1, EIF4G2, EIF4H, EIF5B, EIF6, ELAVL1, ELOB, ELOC, ELOF1, ELOVL1, ELOVL5, EMD, EMG1, ENAH, ENO1, ENY2, EPB41, EPPK1, EPRS1, ERH, ESRP1, ESS2, ETF1, EXOC1, EXOC4, EXOSC3, EZR, FABP5, FADS1, FADS2, FAR1, FARSA, FASN, FAU, FBL, FBLL1, FDPS, FHIP1A, FIP1L1, FLII, FLNA, FLOT1, FRG1, FSCN1, FTSJ3, FUBP3, FUS, FYTTD1, G3BP1, G3BP2, G6PD, GANAB, GAPDH, GAR1, GART, GATAD2A, GCN1, GDPGP1, GEMIN7, GLO1, GLRX3, GLYR1, GNL2, GNL3, GOLPH3, GPATCH1, GPATCH4, GPATCH8, GPKOW, GPX4, GRSF1, GSN, GSTP1, GTF2E2, GTF2I, GTPBP4, H1-0, H1-1, H1-10, H1-2, H1-3, H1-4, H1-5, H2BC14, H2BC26, H2BC5, H3-7, H3C1, H4C1, HAUS6, HCFC1, HEATR1, HELLS, HEXIM1, HIGD1A, HMBS, HMGA1, HMGA2, HMGCS1, HMGN1, HMGN2, HMGN4, HMGXB4, HNRNPA0, HNRNPA2B1, HNRNPA3, HNRNPAB, HNRNPC, HNRNPD, HNRNPDL, HNRNPF, HNRNPH1, HNRNPH2, HNRNPH3, HNRNPK, HNRNPL, HNRNPM, HNRNPR, HNRNPU, HNRNPUL1, HP1BP3, HSD17B12, HSD17B4, HSDL1, HSP90AA1, HSP90AB1, HSP90B1, HSPA1A, HSPA4, HSPA5, HSPA6, HSPA8, HSPA9, HSPB1, HSPD1, HSPE1, HTRA2, HUWE1, HYOU1, IARS1, IDH1, IGF2BP1, IGF2BP2, IGF2BP3, IK, ILF2, ILF3, IMMT, IMPDH2, INCENP, ING5, INIP, IPO4, IPO5, IPO7, IQGAP1, ISY1, ITPA, KARS1, KCMF1, KDM1A, KDM5A, KHDRBS1, KHSRP, KIF1B, KIF22, KLHDC4, KNOP1, KPNA2, KPNA3, KPNA4, KPNB1, KRT18, L1TD1, LAMA1, LAMB1, LAMC1, LARP1, LARP4, LARS1, LBR, LDHA, LDHB, LGALS1, LIN28A, LLPH, LMNA, LMNB1, LMNB2, LONP1, LRPPRC, LRRFIP2, LSM14B, LSM2, LSM3, LSM4, LSM5, LSM6, LSM7, LSM8, LTV1, LUC7L, LUC7L2, LUC7L3, LYAR, MACROH2A1, MAGED2, MAGOHB, MAK16, MAP7, MAP7D1, MAPKAP1, MAPRE1, MARCKSL1, MAT2A, MATR3, MBD3, MCM3, MCM4, MCM6, MCM7, MDC1, MDH2, MDN1, MED1, MED10, MED14, MED15, MED17, MED18, MED19, MED20, MED22, MED24, MED26, MED30, MED4, MED6, MED7, MEST, MFAP1, MFN1, MKI67, MLEC, MLF2, MLLT11, MMS19, MRPL1, MRPL13, MRPL14, MRPL40, MRPS31, MRPS35, MRPS5, MSH2, MSH6, MSN, MT-CO2, MTA1, MTCH2, MTHFD1, MTREX, MYBBP1A, MYEF2, MYH10, MYH14, MYH9, MYL4, MYL6, MYL6B, MYL9, MYO18A, MYO1B, MYO1C, MYO1D, MYO5A, MYO5B, MYO5C, MYO6, NACA, NAF1, NAMPT, NAP1L1, NAP1L4, NASP, NAT10, NCAPD2, NCAPG, NCAPH, NCBP1, NCBP2, NCBP3, NDFIP1, NDUFA10, NDUFA13, NEDD8, NES, NGDN, NHP2, NID1, NIFK, NKAPD1, NKTR, NME1, NOC2L, NOC3L, NOC4L, NOL3, NOLC1, NONO, NOP10, NOP14, NOP16, NOP2, NOP53, NOP56, NOP58, NPEPPS, NPM1, NPM3, NRDE2, NSD2, NSRP1, NSUN2, NUCKS1, NUCLEOLIN, NUDT21, NUMA1, NUP188, NUP205, NUP42, NUP88, NUP93, OGDH, OPA1, OTUB1, P4HA1, P4HB, PA2G4, PABPC4, PABPN1, PAF1, PAFAH1B2, PAICS, PARK7, PARN, PARP1, PAXBP1, PBRM1, PCBP1, PCBP2, PCK2, PCMT1, PCNA, PDCD11, PDCD6IP, PDIA3, PDIA4, PDIA6, PDS5A, PES1, PFKL, PFN1, PGAM1, PGAM5, PGD, PGK1, PHB1, PHB2, PHF10, PHF5A, PHF6, PHGDH, PHPT1, PHRF1, PIK3C2A, PIP4K2A, PLEC, PLEKHA5, PLK1, PLRG1, PMEL, PNISR, PNN, POLR1F, POLR2A, POLR2C, POLR2H, POLR2I, PPIA, PPIB, PPIE, PPIG, PPIH, PPIL1, PPIL4, PPP1R9A, PPP2R1A, PPWD1, PQBP1, PRC1, PRDX1, PRDX2, PRDX3, PRDX5, PRDX6, PRKDC, PRKRA, PRMT1, PRMT5, PRP4K, PRPF19, PRPF3, PRPF31, PRPF38A, PRPF38B, PRPF4, PRPF40A, PRPF6, PRPF8, PRRC2A, PRRC2C, PSAT1, PSIP1, PSMA1, PSMA2, PSMA4, PSMB7, PSMC1, PSMC2, PSMC3, PSMC4, PSMC6, PSMD1, PSMD11, PSMD12, PSMD13, PSMD2, PSMD3, PTBP1, PTBP2, PTBP3, PTDSS1, PTMA, PTMS, PTPMT1, PTPN23, PUF60, PUM1, PWP1, PYCR2, PYM1, QKI, RAB10, RAB1A, RAB21, RAB5A, RAB7A, RABL6, RACK1, RAD50, RAI14, RALY, RAMAC, RAN, RANBP1, RANBP2, RANGAP1, RARS1, RBBP4, RBBP6, RBBP7, RBM14, RBM17, RBM22, RBM25, RBM28, RBM3, RBM34, RBM39, RBM8A, RBMX, RBMX2, RBMXL1, RBP1, RBPMS, RCC2, REPIN1, REPS1, REXO4, RFC1, RFC4, RIF1, RIOK1, RIOX1, RNMT, RNPS1, RO60, RP9, RPA2, RPA3, RPAP1, RPF2, RPL10, RPL10A, RPL11, RPL12, RPL13, RPL13A, RPL14, RPL15, RPL17, RPL18, RPL18A, RPL19, RPL21, RPL22, RPL23, RPL23A, RPL24, RPL26, RPL26L1, RPL27, RPL27A, RPL28, RPL29, RPL3, RPL30, RPL31, RPL32, RPL34, RPL35, RPL35A, RPL36, RPL37, RPL37A, RPL38, RPL4, RPL5, RPL6, RPL7, RPL7A, RPL8, RPL9, RPLP1, RPLP2, RPN1, RPN2, RPS11, RPS12, RPS13, RPS14, RPS15, RPS15A, RPS16, RPS18, RPS19, RPS2, RPS20, RPS21, RPS23, RPS24, RPS25, RPS27L, RPS28, RPS29, RPS3, RPS3A, RPS4X, RPS5, RPS6, RPS7, RPS8, RPS9, RRBP1, RRP12, RRP1B, RRP9, RRS1, RSBN1L, RSL1D1, RSRC1, RSRC2, RTCB, RTRAF, RTTN, S100A11, S100A6, SAFB, SALL2, SAMM50, SAP18, SAP30BP, SART1, SART3, SCAF1, SDAD1, SDHA, SEC61B, SEC61G, SENP3, SEPHS1, SERBP1, SERPINH1, SF1, SF3A1, SF3A2, SF3A3, SF3B1, SF3B2, SF3B3, SF3B4, SF3B5, SF3B6, SFPQ, SFRP1, SFSWAP, SFXN1, SH3BGRL3, SLC16A1, SLC25A1, SLC25A10, SLC25A11, SLC25A13, SLC25A3, SLC25A5, SLC25A6, SLC2A1, SLC3A2, SLTM, SLU7, SMARCA4, SMARCA5, SMARCAD1, SMARCB1, SMARCC1, SMARCC2, SMARCD1, SMARCD2, SMARCE1, SMC1A, SMC4, SMNDC1, SMU1, SNIP1, SNRNP200, SNRNP27, SNRNP40, SNRNP70, SNRPA, SNRPA1, SNRPB2, SNRPC, SNRPD1, SNRPD2, SNRPD3, SNRPE, SNRPF, SNU13, SNW1, SON, SPAG7, SPECC1, SPEN, SPOUT1, SPTAN1, SPTBN1, SREK1, SREK1IP1, SRP14, SRP68, SRP72, SRP9, SRPK1, SRPK2, SRRM1, SRRM2, SRRT, SRSF1, SRSF10, SRSF11, SRSF2, SRSF3, SRSF4, SRSF5, SRSF6, SRSF7, SRSF8, SRSF9, SS18, SS18L1, SSB, SSR3, SSRP1, STAU1, STAU2, STIP1, STMN1, STMN2, STOML2, STRAP, STRBP, SUB1, SUGP2, SUGT1, SUMO1, SUPT16H, SURF4, SURF6, SYF2, SYNCRIP, TAF10, TAF12, TAF13, TAF15, TAF2, TAF3, TAF4, TAF5, TAF6, TAF7, TAF8, TAF9, TAF9B, TAGLN2, TARDBP, TBC1D10B, TBCA, TBL3, TCOF1, TCP1, TECR, TEX10, TFIP11, THOC1, THOC2, THOC3, THOC5, THOC6, THOC7, THRAP3, TIA1, TIMM50, TJP1, TKT, TLN1, TMA16, TMEM33, TMOD3, TMPO, TMSB10, TMSB4X, TNPO1, TNPO3, TOMM22, TOP1, TOP2A, TPD52L2, TPI1, TPM1, TPM4, TPR, TRA2A, TRA2B, TRAP1, TRIM28, TRIM71, TUBA1B, TUBA1C, TUBA4A, TUBB, TUBB2A, TUBB2B, TUBB3, TUBB6, TUBB8, TUBGCP2, TUFM, TXN, U2AF2, U2SURP, UACA, UBA1, UBE3C, UBL5, UBR4, UBR5, UCHL1, UNC45A, UPF1, UQCRC2, UQCRQ, UROD, USP14, USP42, USP5, USP7, UTS2, VARS1, VBP1, VCL, VCP, VDAC1, VDAC2, VGF, VIM, VIRMA, VPS18, VPS33B, VRK1, VRTN, VTA1, WBP11, WDR33, WDR43, WDR46, WDR5, WDR75, WDR77, WDR82, WDR83, WTAP, XAB2, XPO1, XRCC5, XRCC6, YARS1, YBX1, YBX3, YTHDC1, YTHDF2, YWHAB, YWHAE, YWHAG, YWHAH, YWHAQ, YWHAZ, ZC3H11A, ZC3H13, ZC3H14, ZC3H4, ZC3H6, ZC3HAV1, ZCCHC17, ZCCHC3, ZCCHC8, ZFC3H1, ZFR, ZMAT2, ZNF207, ZNF22, ZNF326, ZNF483, ZNF512, ZNF771, ZNRD2, ZSCAN10, ZW10
Column: 41467_2017_1744_MOESM5_ESM.xlsx-PG_Post_Perseus-Unnamed_28
Caption: experiments (Supplementary Fig. 14a) followed by a single shot label-free proteomic approach (Supplementary Table **2**)  Supplementary Data 2

Paper: PMC5682285 (part 3 of 3)
